Paper: PMC10571797
Source: Rummagene, which extracts columns of genes from supplementary tables. Genes are given as human symbols even where the study used another organism, and not in the table's order.

Column: cancers-15-04797.nxml--Widely_Expressed_Cell_Surface_Markers
Caption: functional states of T-cells can range from hyperstimulation to tolerance, anergy and apoptosis [21]. **Table 1**  Expression patterns of included cell surface markers and functional classification of included secreted moleculesMHC-ICD4CD127B7-H4PD-L2CD28OX40CD168TNF-αIL-10CD11c (DCs; NK cells; activated T- or B-cells)CD45 (pan-leucocyte)CD68 (pan-macrophage)CD44 (CSCs; CAFs)Ki-67 (proliferating cells)
Genes (8): IL6, FAS, ICOS, CD274, CD276, CD163, CD27, ITGAE

Column: cancers-15-04797.nxml--Unnamed_1
Genes (8): TNFRSF4, IL10, PDCD1LG2, CD4, VTCN1, HMMR, CD28, IL7R
